Paper: PMC9266836
Source: Rummagene, which extracts columns of genes from supplementary tables. Genes are given as human symbols even where the study used another organism, and not in the table's order.

Column: ijms-23-07332.nxml--Gene_Name
Caption: of peptides in brain physiology. Although several hundreds of peptides derived from 42 proteins (**Table 1**)  Precursor proteins of peptides reported to be regulated in ADAHSGAPPAPLP1B2MCLSTN1CD99L2CHGACLUC4AC1QBPC2C3C7CST3FGAFGBGLG1HAPLN2ITM2BITM2CMT1EMT3PCSK2NMSVGFFXYD1SERPING1PNOCPENKPCSK1NGPR37PTGDSCHGBSCG2SCG3ALBSLC24A2SORT1SOD1TAC3SPOCK1
Genes (41): AHSG ALB APLP1 APP B2M C1QBP C2 C3 C4A C7 CD99L2 CHGA CHGB CLSTN1 CLU CST3 FGA FGB FXYD1 GLG1 GPR37 HAPLN2 ITM2B ITM2C MT1E MT3 NMS PCSK1N PCSK2 PENK PNOC PTGDS SCG2 SCG3 SERPING1 SLC24A2 SOD1 SORT1 SPOCK1 TAC3 VGF
